Source: Rummagene, which extracts columns of genes from supplementary tables. Genes are given as human symbols even where the study used another organism, and not in the table's order.

Genes (9): FTO, METTL14, METTL3, WTAP, YTHDC1, YTHDC2, YTHDF1, YTHDF2, YTHDF3
Column: Table1.docx-5-GENE_name

Paper: PMC12378768
